Paper: PMC11472485
Gene lists read by software from the paper's tables and supplementary files (Rummagene). Names were converted to human gene symbols, whatever the organism studied; row order is not kept.

Column: 12915_2024_Article_2034.nxml-Table_1-Gene_Symbol
Genes (61): CDSN KRT10 KRT84 S100A12 CALM3 S100A11 HSPA8 KRT1 HSPB1 S100A2 CSTA PDIA6 KRT86 LPO KRT81 KRT36 PPIA DSC1 DSG1 KRT79 GAPDH KRT75 KRT85 LYZ SERPINA12 LGALS7 KRT5 SFN H2BC21 MIF ACTG1 EEF1A1 PKP1 LYG2 ANXA1 TXN ACTN4 TUBB RPLP2 HBD S100P S100A9 LMNA DSP KRT17 HSPA1A SLPI KRT31 NME1 HSPA5 ENO1 H4C15 JUP GM2A LRRC15 VSIG8 KRTAP13-1 S100A8 SELENBP1 ANXA2 CALM2

Column: 12915_2024_2034_MOESM2_ESM.pdf-9-KRT17
Genes (7): KRT86 KRT85 KRT31 KRT10 KRT36 KRT84 KRT5

Column: 12915_2024_2034_MOESM2_ESM.pdf-10-KRT79
Genes (9): JUP S100A8 LRRC15 DSG1 LGALS7 S100A9 S100A12 CSTA HSPB1

Column: 12915_2024_2034_MOESM2_ESM.pdf-11-ANXA2
Genes (9): TXN LMNA ACTG1 DSC1 LYG2 HBD CALM3 HSPA8 SFN

Column: 12915_2024_2034_MOESM2_ESM.pdf-12-ENO1
Genes (9): SLPI PPIA CDSN S100P ANXA1 PKP1 EEF1A1 CALM2 LYZ

Column: 12915_2024_2034_MOESM2_ESM.pdf-13-HIST2H4B
Genes (7): PDIA6 KRT75 ACTN4 GAPDH GM2A KRTAP13-1 MIF

Column: 12915_2024_2034_MOESM2_ESM.pdf-14-HSPA5
Genes (8): NME1 TUBB LPO RPLP2 SELENBP1 S100A2 HSPA1A SERPINA12

Column: 12915_2024_2034_MOESM2_ESM.pdf-19-HSPA8
Genes (5): LYZ JUP KRT1 MIF PKP1

Column: 12915_2024_2034_MOESM2_ESM.pdf-20-KRT36
Genes (8): KRT79 KRT86 KRT5 KRT81 KRT84 KRTAP13-1 KRT75 KRT85

Column: 12915_2024_2034_MOESM2_ESM.pdf-21-Gene_Symbol
Genes (11): KRT5 KRT81 KRT36 KRT84 KRT85 KRT31 KRT86 KRT17 DSP KRT1 KRT10

Column: 12915_2024_2034_MOESM2_ESM.pdf-22-KRT79
Genes (14): DSC1 HSPB1 S100A8 S100A9 LGALS7 ACTG1 DSG1 LMNA ANXA2 LRRC15 S100A12 JUP SFN CSTA

Column: 12915_2024_2034_MOESM2_ESM.pdf-23-HSPA8
Genes (16): TXN PKP1 SLPI LYG2 S100P ENO1 H4C15 EEF1A1 CALM3 HBD LYZ CALM2 CDSN PPIA H2BC21 ANXA1

Column: 12915_2024_2034_MOESM2_ESM.pdf-24-GAPDH
Genes (15): HSPA1A S100A2 NME1 MIF GM2A SERPINA12 KRT75 LPO PDIA6 HSPA5 ACTN4 SELENBP1 RPLP2 KRTAP13-1 TUBB

Column: 12915_2024_2034_MOESM2_ESM.pdf-25-S100A11
Genes (12): CASP14 KRT83 HRNR PRSS58 CHIT1 CALML3 VSIG8 KRT33A STX3 YWHAE LGALS3 KRT76

Column: 12915_2024_2034_MOESM2_ESM.pdf-26-SERPINB5
Genes (11): DDTL H2AC19 PRDX6 GGH CAPG KRTAP8-1 HAL KRT23 SBSN DSC3 NUCLEOLIN

Column: 12915_2024_2034_MOESM2_ESM.pdf-27-LDHA
Genes (9): DBI ECM1 TUBA1C TPI1 TUBA4A CKB MYH9 KYAT3 ASAH1

Column: 12915_2024_2034_MOESM2_ESM.pdf-51-Gene
Genes (5): KRT1 S100A12 KRT85 KRT10 S100A9

Column: 12915_2024_2034_MOESM2_ESM.pdf-52-KRT17
Genes (6): KRT4 LYZ CALM3 HBD KRT5 ACTG1
